Paper: PMC7664451
Source: Rummagene, which extracts columns of genes from supplementary tables. Genes are given as human symbols even where the study used another organism, and not in the table's order.

Column: ijms-21-08353.nxml--Molecules
Caption: In **Table 1**  Expression of markers in T98 G, U-87 MG, U-373 MG, and U-251 MG derived large and small EVsT98GPDPNEGFRvIIIEGFRIDH1Hsp70Hsp90Hsp25
Genes (5): EGFR, HSP90AA1, HSPB1, IDH1, PDPN
